Paper: PMC9316198
Gene lists read by software from the paper's tables and supplementary files (Rummagene). Names were converted to human gene symbols, whatever the organism studied; row order is not kept.

Column: plants-11-01868.nxml--Parameters
Caption: Heat-resistant and heat-sensitive Cyclamen responded variably to HS conditions and GA3 treatments (**Table 1**)  Effects of GA3 concentrations (mg/L) on germination parameters of the selected heat-resistant and heat-sensitive Cyclamen genotypes under ambient temperatures and heat stress0 mg/L GA3GA3Germination percentage (%)C3C7C8C9C10C14C15C16Heat-sensitive genotypesC1C2C4C5C6C11C12C13MGT
Genes (10): C12orf57, C2, C3, C4A, C5, C6, C7, C9, PLAC8, SUPT20H
